Paper: PMC9525005
Gene lists read by software from the paper's tables and supplementary files (Rummagene). Names were converted to human gene symbols, whatever the organism studied; row order is not kept.

Column: fcac224_supplementary_data.docx-0-ECC_and_calcium_homeostasis
Caption: 2.3. A complete list of the transcripts whose expression was investigated is presented in **Supplementary Table 1**  Click here for additional data file
Genes (13): ATP2A1 ATP2A2 ATP2B2 CACNA1S CASQ1 HOMER2 ITPR1 ITPR2 ITPR3 ORAI1 RYR1 STAC3 STIM1

Column: fcac224_supplementary_data.docx-0-Contractile_and_sarcomeric
Caption: 2.3. A complete list of the transcripts whose expression was investigated is presented in **Supplementary Table 1**  Click here for additional data file
Genes (8): ACTN2 MYH1 MYH2 MYH7 MYOM2 TNNT1 TNNT3 TTN

Column: fcac224_supplementary_data.docx-0-Epigenetic_enzymes
Caption: 2.3. A complete list of the transcripts whose expression was investigated is presented in **Supplementary Table 1**  Click here for additional data file
Genes (8): DNMT1 DNMT3A HDAC1 HDAC3 HDAC4 HDAC5 HDAC9 TRDMT1

Column: fcac224_supplementary_data.docx-0-Transcription_factors_and_splicing
Caption: 2.3. A complete list of the transcripts whose expression was investigated is presented in **Supplementary Table 1**  Click here for additional data file
Genes (6): MBNL1 MEF2A MEF2C MEF2D NFATC2 NFATC3

Column: fcac224_supplementary_data.docx-2-Gene
Caption: 2.3. A complete list of the transcripts whose expression was investigated is presented in **Supplementary Table 1**  Click here for additional data file
Genes (36): ACTN2 ATP2A1 ATP2A2 ATP2B2 CACNA1S CASQ1 DNMT1 DNMT3A GAPDH HDAC1 HDAC3 HDAC4 HDAC5 HDAC9 HOMER2 ITPR1 ITPR2 ITPR3 MBNL1 MEF2A MEF2C MEF2D MYH1 MYH2 MYH7 MYOM2 NFATC2 NFATC3 ORAI1 RYR1 STAC3 STIM1 TNNT1 TNNT3 TRDMT1 TTN
